Paper: PMC6670016
Gene lists read by software from the paper's tables and supplementary files (Rummagene). Names were converted to human gene symbols, whatever the organism studied; row order is not kept.

Column: EMBJ-38-e100990.nxml--Gene
Caption: process of ATF6α activation, we created a stable cell line expressing epitope‐tagged ATF6α (Fig **1**)  Proteins cross‐linked to ATF6 before and after treatment with thapsigargin% coverageATF6AHSPA5ENPLHYOU1PDIA6PDIA4PDIA3PDIA1ERP29TXNDC12ERO1APRDX4CALR3RCN1RCN2CALUPPIBPRKCSHVCPUTS2R
Genes (19): HSPA5 PPIB CALR3 RCN2 ATF6 ERO1A CALU PDIA6 TXNDC12 ERP29 VCP PDIA4 PDIA3 UTS2R PRDX4 RCN1 HYOU1 PRKCSH P4HB
